Gene lists read by software from the paper's tables and supplementary files (Rummagene). Names were converted to human gene symbols, whatever the organism studied; row order is not kept.

Genes (86): ADCY5, ADIPOQ, ADRA2A, AMT, ANK1, ANKRD55, ARAP1, ARL15, BACE2, BCL2, C2CD4A, C2CD4B, CCND2, CDC123, CDKAL1, CDKN2B, CILP2, COBLL1, CRY2, CTRB2, CUBN, DGKB, DNLZ, DPYSL5, DUSP8, ELP1, FADS1, FAM13A, FIGN, FOXA2, FTO, G6PC2, GCK, GCKR, GIPR, GLIS3, GLP2R, GLS2, GPSM1, GRB10, HHEX, HIP1, HKDC1, HNF1A, HNF1B, IGF1, IGF2BP2, IRS1, IRX1, KCNJ11, KCNQ1, KL, LYPLAL1, MADD, MAP3K19, MTHFR, MTNR1B, MTR, OR4S1, P2RX2, PCSK1, PDGFC, PDX1, PEPD, PPARG, PPP1R3B, PRC1, PRKN, PROX1, RBMS1, RREB1, RSPO3, SARDH, SLC16A11, SLC17A9, SLC19A1, SLC2A2, SLC30A8, TCF7L2, TET2, TOP1, UBE2E2, WARS1, WFS1, ZBED3, ZHX3
Column: Table_1.xlsx-Sup_Table_1-Unnamed_2
Caption: Allele Frequency (RAF) >0.20 and Association Statistical Significance of p <1 × 10-5 ( **Supplementary Table 1**)  Click here for additional data file

Genes (75): ADCY5, ADIPOQ, ADRA2A, AMT, ANK1, ANKRD55, ARAP1, BACE2, C2CD4A, C2CD4B, CDC123, CDKAL1, CDKN2B, CILP2, COBLL1, CRY2, CTRB2, CUBN, DGKB, DPYSL5, DUSP8, FADS1, FAM13A, FIGN, FOXA2, FTO, G6PC2, GCK, GCKR, GIPR, GLIS3, GLP2R, GLS2, GRB10, HHEX, HIP1, HKDC1, HNF1A, HNF1B, IGF1, IGF2BP2, IRS1, IRX1, KCNJ11, KL, LYPLAL1, MADD, MAP3K19, MTHFR, MTNR1B, MTR, OR4S1, P2RX2, PCSK1, PDGFC, PDX1, PEPD, PPARG, PPP1R3B, PROX1, RBMS1, RREB1, RSPO3, SARDH, SLC17A9, SLC2A2, SLC30A8, TCF7L2, TET2, TOP1, UBE2E2, WARS1, WFS1, ZBED3, ZHX3
Column: Table_1.xlsx-Sup_Table_2CAU-Unnamed_1; Table_1.xlsx-Sup_Table_2HIS-Unnamed_1
Caption: Allele Frequency (RAF) >0.20 and Association Statistical Significance of p <1 × 10-5 ( **Supplementary Table 1**)  Click here for additional data file

Genes (34): ADRA2A, ANKRD55, BACE2, CDKAL1, COBLL1, CRY2, CUBN, DGKB, DPYSL5, DUSP8, FOXA2, G6PC2, GCKR, GIPR, GLIS3, GLP2R, GRB10, IGF2BP2, IRS1, KCNJ11, LYPLAL1, MTNR1B, MTR, P2RX2, PCSK1, PDX1, PROX1, RSPO3, SARDH, SLC17A9, UBE2E2, WARS1, WFS1, ZBED3
Column: Table_1.xlsx-Sup_Table_3-Unnamed_1; fendo-13-1036088.nxml--QueryItem
Caption: Allele Frequency (RAF) >0.20 and Association Statistical Significance of p <1 × 10-5 ( **Supplementary Table 1**)  Click here for additional data file

Genes (75): ADCY5, ADIPOQ, ADRA2A, AMT, ANK1, ANKRD55, ARAP1, BACE2, C2CD4A, C2CD4B, CDC123, CDKAL1, CDKN2B, CILP2, COBLL1, CRY2, CTRB2, CUBN, DGKB, DPYSL5, DUSP8, FADS1, FAM13A, FIGN, FOXA2, FTO, G6PC2, GCK, GCKR, GIPR, GLIS3, GLP2R, GLS2, GRB10, GRWD1, HHEX, HIP1, HKDC1, HNF1A, HNF1B, IGF1, IGF2BP2, IRS1, IRX1, KCNJ11, KL, MADD, MAP3K19, MTHFR, MTNR1B, MTR, OR4S1, P2RX2, PCSK1, PDGFC, PDX1, PEPD, PPARG, PPP1R3B, PROX1, RBMS1, RREB1, RSPO3, SARDH, SLC17A9, SLC2A2, SLC30A8, TCF7L2, TET2, TOP1, UBE2E2, WARS1, WFS1, ZBED3, ZHX3
Column: fendo-13-1036088.nxml--LOCUS
Caption: interaction score. The complete results provided by the software can be found in Supplementary **Table 4**  Bioinformatic analysis relevant resultsADRA2AANKRD55BACE2CDKAL1COBLL1CRY2CUBNDGKBDPYSL5DUSP8FOXA2G6PC2GCKRGIPRGLIS3GLP2RGRB10IGF2BP2IRS1KCNJ11LYPLAL1MTNR1BMTRP2RX2PCSK1PDX1PROX1RSPO3SARDHSLC17A9UBE2E2WARSWFS1ZBED3

Genes (24): ADRA2A, ANKRD55, BACE2, CDKAL1, CRY2, CUBN, DGKB, DPYSL5, DUSP8, G6PC2, GCKR, GIPR, GLIS3, GRB10, IGF2BP2, IRS1, MTNR1B, P2RX2, PCSK1, PDX1, PROX1, RSPO3, UBE2E2, WFS1
Column: fendo-13-1036088.nxml--Unnamed_1

Paper: PMC9612917
